Paper: PMC11672455
Gene lists read by software from the paper's tables and supplementary files (Rummagene). Names were converted to human gene symbols, whatever the organism studied; row order is not kept.

Column: animals-14-03563.nxml-Table_1-Gene
Genes (7): DGAT2 LIPE LPL MGLL NPY PNPLA2 SREBF1
